Gene lists read by software from the paper's tables and supplementary files (Rummagene). Names were converted to human gene symbols, whatever the organism studied; row order is not kept.

Genes (11): BIN3 CACNB2 CDKAL1 DUSP10 FER KCNJ10 PBX1 PREP PTK2B SLC16A10 SPOCK1
Column: 1471-2156-6-S1-S9.nxml--Gene_symbol
Caption: we compared the chromosomal location of the 74 genes with the schizophrenia susceptibility regions [2,**1**]  The SNPs showing significant association located in major schizophrenia susceptibility candidate regionsDUSP10KCNJ10PBX1SPOCKFERCDKAL1SLC16A10PREPAIM1TCBA1PTK2BBIN3CACNB2

Paper: PMC1866690
